Paper: PMC8947236
Source: Rummagene, which extracts columns of genes from supplementary tables. Genes are given as human symbols even where the study used another organism, and not in the table's order.

Column: supplementary_tables_final_ddab292.xlsx-Table_S1-Unnamed_1
Caption: discovery rate (FDR) corrected, Q-value < 0.01; Fig. 1A, (Supplementary Material, Fig. S3A and **Supplementary Material, Table S1**)  Click here for additional data file
Genes (40): VPS52 ZFTA MAP1B MTMR2 PDPK1 CAPNS1 MXRA7 NAF1 H6PD SMAGP COL4A6 P3H2 RBBP5 LSM14A WWC3 CDKN1A HLA-E CTTNBP2NL MMP14 SELENOF SUDS3 GNB1 NKIRAS2 ITPRIPL2 HNRNPA0 ADCY3 TAB1 VKORC1L1 ZDHHC5 PLAGL2 IMPDH1 MARCHF3 RNF4 NUAK1 TOB2 KCTD15 AMBRA1 COLEC12 MSN IL17RA

Column: supplementary_tables_final_ddab292.xlsx-Table_S2-Unnamed_1
Caption: discovery rate (FDR) corrected, Q-value < 0.01; Fig. 1A, (Supplementary Material, Fig. S3A and **Supplementary Material, Table S1**)  Click here for additional data file
Genes (11): TRIM3 GOSR2 PCSK1 PBLD KAT6B CSK BNC2 TIMP3 CXCL17 MTMR3 ANK3

Column: supplementary_tables_final_ddab292.xlsx-Table_S3-Unnamed_1; supplementary_tables_final_ddab292.xlsx-Table_S3-Unnamed_2; supplementary_tables_final_ddab292.xlsx-Table_S4-Unnamed_1; supplementary_tables_final_ddab292.xlsx-Table_S4-Unnamed_2
Caption: discovery rate (FDR) corrected, Q-value < 0.01; Fig. 1A, (Supplementary Material, Fig. S3A and **Supplementary Material, Table S1**)  Click here for additional data file
Genes (23): ITPRIPL2 EIF4EBP2 MCFD2 RGMB ZC3HAV1 MGAT4A TCF12 TASOR TBC1D5 FSTL1 CD2BP2 TPM3 SEC63 KLF6 DDX46 PTPRD CANX PTGS1 MAP4K4 APOLD1 GTF3A CDKN2A TRPC4AP

Column: supplementary_tables_final_ddab292.xlsx-Table_S5-Unnamed_1
Caption: discovery rate (FDR) corrected, Q-value < 0.01; Fig. 1A, (Supplementary Material, Fig. S3A and **Supplementary Material, Table S1**)  Click here for additional data file
Genes (19): GTF3A RGMB APOLD1 CDKN2A TRPC4AP DDX46 TBC1D5 FSTL1 CD2BP2 ZC3HAV1 TPM3 SEC63 MAP4K4 KLF6 ITPRIPL2 MGAT4A TCF12 MCFD2 PTPRD

Column: supplementary_tables_final_ddab292.xlsx-Table_S6-Table_S6_Quantitative_reverse_transcription_PCR_qRT-PCR_oligonucleotide_primers
Caption: discovery rate (FDR) corrected, Q-value < 0.01; Fig. 1A, (Supplementary Material, Fig. S3A and **Supplementary Material, Table S1**)  Click here for additional data file
Genes (23): CD2BP2 EIF4EBP2 CDKN2A APOLD1 GTF3A PTPRD TBC1D5 HPRT1 KLF6 TCF12 PTGS1 CANX SEC63 MCFD2 TRPC4AP DDX46 ZC3HAV1 TPM3 ITPRIPL2 RGMB MGAT4A FSTL1 MAP4K4
